Paper: PMC8270709
Source: Rummagene, which extracts columns of genes from supplementary tables. Genes are given as human symbols even where the study used another organism, and not in the table's order.

Column: JHE2021-6402206.nxml--Module_A
Caption: (MAP1LC3A), and 5 interacting pairs. The genes in the two modules are given in **Table 1**  Submodule ARGs and degree of PPI regulatory networksNodeHSPA8RB1CC1MAP1LC3BATG5
Genes (16): ATF4, ATG14, ATG4A, ATG4D, CDKN1B, FOXO1, FOXO3, LAMP2, MAP1LC3A, MAPK3, MAPK8, PTEN, RPS6KB1, ULK1, WDFY3, WIPI2
